Paper: PMC9138743
Gene lists read by software from the paper's tables and supplementary files (Rummagene). Names were converted to human gene symbols, whatever the organism studied; row order is not kept.

Column: biomolecules-12-00658.nxml--Inflammatory_Effector
Caption: site. The involvement of LMW-HA in this phenomenon has been reported in numerous studies (**Table 1**)  LMW-HAs influence inflammatory marker expressionNEIL-6KCMMP-9MPOMcl-1MIP-1α/βIL-8CXCL2TNF-αNOIL-1βPAI-1uPAIFN-βMCP-1COX2PGE2iNOSMMP-12IL-12MIP-2MMP-13TGF-β2IP-10
Genes (13): CALCA, CCL2, CXCL10, CXCL2, ELANE, IL6, MCL1, MMP12, MMP13, MMP9, MPO, MT-CO2, SERPINE1
